Gene lists read by software from the paper's tables and supplementary files (Rummagene). Names were converted to human gene symbols, whatever the organism studied; row order is not kept.

Genes (19): E2F3, VPS51, EIF4EBP1, MMP2, SMAD4, DGAT1, VPS4B, BAK1, EIF5A2, IGF1R, PIK3CD, IKZF2, ETS1, DKK3, BBC3, PODXL, GSS, BCL2, BMF
Column: fonc-12-935816.nxml--miRNA-target_miRTarBase
Caption: 5A . The network included 37 validated target genes for these five miRNAs ( **Table 4**)  Validated miRNA targets of melanoma cell and EV enriched miRNAs based on miRTarBasehsa-miR-92b-3pCDKN1CDKK3PTENRECK

Genes (13): DDIT4, ARIH2, PTEN, RECK, BMF, MBD2, ICAM1, TMED7, MMP2, FOXO3, CDKN1C, ETS1, BBC3
Column: fonc-12-935816.nxml--Unnamed_1

Genes (12): UQCRFS1, PTEN, PFN1, TIAM1, SMAD4, SNAI2, PDCD4, FOXO3, GSK3B, RECK, BCL2, FOXO1
Column: fonc-12-935816.nxml--Unnamed_2

Genes (9): GSK3B, UVRAG, FOXO1, SNAI2, DKK3, RECK, PDCD4, SMAD4, LRP6
Column: fonc-12-935816.nxml--Unnamed_3

Paper: PMC9309285
